Paper: PMC8380443
Gene lists read by software from the paper's tables and supplementary files (Rummagene). Names were converted to human gene symbols, whatever the organism studied; row order is not kept.

Column: SCT3-10-1266-s002.docx-7-Region
Caption: the transplantation ward. The release criteria and stem cell quality are shown in Table **S1**  Data S1 Materials and Methods for stem cell expansion, phenotypic analysis, and mtDNA sequencing  Click here for additional data file
Genes (5): MT-ATP6, MT-CO1, MT-CYB, MT-ND2, MT-ND4

Column: SCT3-10-1266-s002.docx-8-Region
Genes (6): MT-ATP6, MT-CO1, MT-ND1, MT-ND2, MT-ND3, MT-ND5

Column: SCT3-10-1266-s002.docx-9-Region
Genes (10): MT-ATP6, MT-CO1, MT-CO2, MT-CO3, MT-CYB, MT-ND1, MT-ND2, MT-ND3, MT-ND4, MT-ND5
